Paper: PMC13677009 (part 3 of 4)
Gene lists read by software from the paper's tables and supplementary files (Rummagene). Names were converted to human gene symbols, whatever the organism studied; row order is not kept.

Column: develop-153-205552-TableS3.xlsx-RA_LOF_NF33_upreg_n_913-ORTHOLOG_HUMAN_SYMBOL
Genes (668): A2ML1 ABAT ABCA8 ABCG2 ABLIM3 ABTB2 ACTC1 ACTN3 ACVR1B ADA ADAM11 ADAMTS10 ADAMTS17 ADAMTSL4 ADAMTSL5 ADGRA2 ADIPOQ ADRB2 ADSS1 AEBP1 AGMAT AGR2 AK1 ALCAM ALPI ALPL AMOTL1 AMPD1 AMPH ANGPT4 ANKRD37 ANXA1 ANXA2 ANXA5 APOA5 AQP1 AQP3 ARHGAP31 ARHGAP32 ARHGEF19 ARHGEF4 ARHGEF40 ARL11 ARRDC3 ARSI ARX ASB12 ASB5 ASB9 ASCL2 ASS1 ATG10 ATP2A1 ATP5IF1 B4GALNT4 BAG2 BAMBI BARX2 BCL11A BEST2 BGN BMP2 BMP3 BMP4 BMP7 BMPR1B BOC BTG1 CA14 CA8 CACNA1S CACNB1 CACNG1 CALHM2 CAMK2B CAPN13 CAPN3 CASQ1 CASQ2 CASS4 CAV3 CAVIN4 CBFA2T3 CBLB CCDC68 CCDC69 CCNG2 CCPG1 CD248 CDC25B CDH15 CDK14 CDX1 CDX2 CEMIP CEP85L CFAP299 CFL2 CHAC1 CHMP4C CHRNA1 CHRNB1 CHRND CHRNE CKB CKM CLDN6 CLEC19A CLIP2 CLSTN3 CNDP2 CNFN CNMD COBL COL8A1 COL9A2 COL9A3 COLEC12 COQ8A CPLX1 CPN2 CRABP2 CREB1 CREB3L4 CREM CRISP1 CRLF1 CST3 CTHRC1 CTSK CUEDC2 CXCL14 CXCL8 CXXC4 CYP26C1 CYP2A6 CYYR1 DAG1 DAPL1 DAZL DBX2 DCK DCN DDHD1 DDR2 DDX25 DES DHRS7C DIPK1A DLC1 DLL1 DLX2 DLX5 DLX6 DMRTA1 DND1 DPP10 DPYSL3 DPYSL4 DTNB DTX1 DUSP29 DUSP6 EBF2 EBF3 EDN1 EFCC1 EFEMP2 EGLN3 EGR1 ELAVL4 ELF3 ELK3 ELL3 EMID1 EMX2 ENO3 ENTPD3 EPB41L1 EPGN EPYC ESM1 ETNPPL EVL EXOC3L2 EYA1 EYA4 F13A1 F2R F3 FABP7 FAM110A FAM110C FAM162A FAM167A FAM3B FAT4 FBLN1 FGD1 FGF8 FGG FJX1 FLI1 FOS FOXA2 FOXC2 FOXD1 FOXD2 FOXD3 FOXE1 FOXE3 FOXG1 FOXL2 FOXQ1 FRAT1 FST FSTL3 FUT6 FZD2 FZD5 G6PC1 GABARAPL1 GALNT18 GAP43 GAST GDF11 GDF6 GDNF GFI1 GFRA2 GHR GID4 GJB2 GJB5 GJC2 GJD4 GLI3 GLUD1 GMPR GNG3 GP9 GPA33 GPD1 GPM6B GPR137C GPRC5B GRHL3 GRTP1 GSC GSN HACD1 HAL HAPLN3 HAS1 HAS2 HBG2 HDAC4 HEBP2 HEPHL1 HES3 HES4 HES5 HEY1 HGF HHATL HOXA11 HOXA9 HOXB9 HOXC10 HOXC9 HOXD10 HOXD11 HPCA HPD HSD3B7 HSPA12B HSPB1 HTRA1 ID3 ID4 IFITM1 IGFBP1 IGFBP2 IHH IL17RD IL21R INHBA INKA2 IPPK IRAK2 IRF5 IRS4 IRX1 IRX2 IRX5 ITGA7 ITGB1BP2 ITGB4 ITIH5 ITPRIP KAZALD1 KCNE3 KCTD15 KIAA1210 KIF26A KITLG KLF15 KLF17 KLF2 KLHL24 KLHL31 KLHL41 KLHL6 KRT12 KRT19 KRT20 LDB2 LDB3 LFNG LGALS3 LGI1 LGMN LHFPL2 LHX2 LHX8 LIM2 LIMCH1 LITAFD LMO1 LONRF3 LOXL3 LPAR3 LRAT LRIG3 LRRC17 LRRC24 LTBP1 LTBP3 LYAR MAB21L1 MAB21L2 MAL MAP2 MAPK4 MAPT MATN4 MCAM MECOM MEGF6 MEX3A MEX3B MFAP2 MGAT4D MIA MLLT11 MLLT3 MMEL1 MMP11 MMP8 MN1 MRC2 MREG MSC MSI1 MSRB3 MSTN MSX2 MUC1 MXD1 MYBPC3 MYBPH MYF5 MYH4 MYH8 MYL1 MYL11 MYL3 MYLK4 MYOD1 MYOG MYOM1 MYOM2 MYOZ1 MYOZ2 MYPN MYT1 NBL1 NCKAP5L NDRG4 NEB NEFM NEK6 NEXN NGF NHLH1 NID1 NKX2-3 NKX2-5 NKX2-6 NOTCH1 NOTUM NOVA1 NOVA2 NOXO1 NPR3 NR4A1 NRP1 NSG1 NSL1 NTF3 NTN1 NUPR1 OCIAD2 OCLN OCM OLFML2A OPTC OTOR OTOS OTX1 OTX2 P2RY11 PACSIN3 PAG1 PAH PAK3 PAK6 PAQR6 PAX1 PAX9 PCDH18 PCDH8 PCDHGA3 PCK1 PCP4L1 PDGFRL PDLIM2 PDLIM3 PDLIM7 PDP1 PFKM PGAM2 PGAP6 PHKG1 PHLDB3 PIK3IP1 PITX1 PLA1A PLCD1 PLEKHG5 PLEKHG7 PLLP PLP2 PLPPR1 PMEPA1 POU3F3 POU3F4 PPP1R14C PPP1R1C PPP1R3D PRELID3A PRICKLE2 PRKAG3 PROS1 PRRX2 PTGDS PTGS2 PTX3 PXDN PYGB PYY RAB32 RAB7B RAI2 RARG RARRES2 RASD1 RASEF RASGEF1B RBM20 RBP1 RCAN1 RCAN2 RET RFESD RFLNB RGCC RGMA RGMB RGS2 RHCG RHOBTB1 RHOU RHOV RIPK2 RITA1 RLBP1 RNF212B RNF24 ROBO4 RPE65 RTBDN RTN2 S100A1 S100A10 SACK1C SALL3 SALL4 SARDH SATB2 SBK1 SCARB1 SCGN SCUBE1 SCUBE2 SDC3 SDS SELENON SEMA3C SEMA3F SEMA6A SEPTIN6 SERPINF1 SESN1 SFTPB SGCB SGCE SGCG SGK1 SH2D3C SH3BGR SH3BGRL2 SH3KBP1 SHFL SIK1 SIX1 SIX4 SLC12A3 SLC16A3 SLC1A3 SLC25A12 SLC29A1 SLC2A4 SLC40A1 SLC44A2 SLC46A3 SLC6A13 SLC7A8 SLC8A3 SLIT1 SMARCD3 SMIM11 SMPDL3B SNAI1 SNAI2 SNCB SNCG SNX31 SOCS3 SOX11 SOX17 SOX2 SOX3 SOX5 SOX9 SP5 SPRY1 SRL ST3GAL1 STAC3 STC2 STMN2 STXBP1 SULF1 SYNPO SYP SYPL2 SYT11 TAF4B TAL1 TBX1 TBX15 TCEA3 TCF4 TCF7L1 TCIM TCN2 TCTA TENT5A TESK1 TFAP2E TGFB1I1 TGFBI THBS1 THBS4 TIFA TIGAR TIMP3 TLX1 TMEFF2 TMEM119 TMEM158 TMEM35B TMEM37 TMEM38A TMEM52 TMOD4 TMPRSS2 TNC TNF TNFAIP6 TNFSF10 TNNC1 TNNC2 TNNI1 TNNI2 TNNT3 TNS4 TP63 TPD52L1 TPM1 TPM2 TPST2 TRIL TRIM16 TRIM36 TRIM50 TRIM63 TRIM72 TRPA1 TRPS1 TSPAN1 TSPAN18 TUBA1A TUBA8 TUBB2B TUBB3 TWIST1 TWIST2 TXLNB TXNIP TXNRD1 UCP1 UGDH UNC5B UNKL USH1G USP13 VCAN VGLL2 VLDLR WASF3 WBP2 WFIKKN1 WIF1 WNT11 WNT5A WNT9B YBX3 ZBTB16 ZDHHC2 ZFAND2A ZFP36L1 ZNF219 ZNF287 ZNF534 ZNF608 ZSWIM7

Column: develop-153-205552-TableS3.xlsx-Rfx6_LOF_NF25_downreg_n_911-ORTHOLOG_HUMAN_SYMBOL
Genes (746): AADAC ABCC6 ACAP1 ACOD1 ACP5 ADA ADAM11 ADAM28 ADAMTS18 ADAMTSL4 ADAMTSL5 ADARB1 ADAT2 ADD3 ADPRS ADRA1D AFAP1L1 AGO1 AGPAT2 AGPAT4 AKAP7 AKR1C2 ALAS2 ALOX5 ALOX5AP AMOTL1 AMPH ANAPC13 ANAPC5 ANGPT1 ANGPTL6 ANKH ANKRA2 ANKRD10 ANKRD37 ANKRD46 ANKRD52 ANO8 ANP32B ANXA10 ANXA6 AP1S2 APBA1 APBB1IP APLF APLN APOA1 APOH AQP9 ARHGAP12 ARHGAP18 ARHGAP21 ARHGAP28 ARHGAP30 ARHGAP31 ARHGDIB ARID1B ARID4B ARMC10 ARNT2 ARRB1 ARRDC4 ARSI ARSJ ASCC3 ASXL3 ATG10 ATG4A ATIC ATXN3 ATXN7L1 B4GALT1 B4GALT2 BARD1 BASP1 BAZ2B BBX BCAS3 BCL2L10 BCO2 BLMH BMF BMP5 BOLA1 BRAT1 BRCA2 BRF2 BTD BTN2A1 C1orf216 C5AR1 C7 C8A C8B CA9 CACNA1C CADM1 CALB2 CAMKMT CASR CASTOR1 CAT CBL CCDC102A CCDC88A CD53 CDC42EP1 CDC42SE2 CDC7 CDCA7 CDH11 CDH2 CDK5RAP2 CEL CENPS CEP170 CERK CERS3 CFD CHGA CHM CHST3 CLDN5 CLEC14A CLIC4 CLIP2 CLU CMTM6 CNEP1R1 COA1 COLEC12 COMMD3 CORO1A CPB2 CRBN CREB5 CRIP3 CRISP1 CRYBA1 CRYBB2 CSF2RB CSF3R CST7 CTHRC1 CTSE CTSZ CUEDC2 CXCR1 CYBA CYBB CYP1A1 CYP27B1 CYTH4 CYYR1 DAB2 DAPP1 DBH DBN1 DCAF1 DCHS1 DCK DDO DEPDC1 DFFB DGCR8 DHH DHRS3 DHRS9 DIPK1C DIS3L DMXL2 DNA2 DNAJC9 DNASE1L3 DOCK11 DOCK2 DOCK7 DOK4 DONSON DSC3 DSTN DUT DVL1 E2F1 EBF2 EBPL ECEL1 EDAR EDF1 EDN3 EEPD1 EFCC1 EGFL7 EGR2 ELK3 ENTPD1 EPB41L3 EPX ERI3 ERO1B ERRFI1 EVA1A EXOC3L1 EYA1 EYA2 F10 F2 F2RL3 FAH FAM167A FANCI FAT4 FBXL15 FBXO10 FCN1 FER1L6 FES FETUB FGF3 FGFR3 FGFRL1 FGL2 FGR FKRP FLI1 FLNC FLT1 FMNL1 FOXG1 FOXL2 FOXP1 FOXP2 FOXP4 FOXQ1 FRMD6 FST FUT8 FZD4 FZD5 FZD7 FZD8 G6PC1 G6PD GABARAPL1 GALNT16 GALNT18 GAP43 GAS2L3 GATA4 GATA6 GBP6 GBX2 GDF6 GDI1 GFRA3 GIN1 GLIPR2 GMFG GMIP GMPS GNPDA1 GOLGA1 GOLIM4 GP1BB GPCPD1 GPM6B GPR153 GPR180 GPR4 GPR45 GPR84 GPSM3 GRM3 GSTA4 GTF2I GTF2IRD1 GUCY2C HABP2 HAGHL HAPLN3 HBD HBZ HCLS1 HCST HES4 HEY1 HGFAC HHEX HHIP HIP1 HOMER3 HOXA1 HOXA2 HOXB1 HOXB2 HOXD1 HPCAL1 HPSE HRG HSPA12B HVCN1 IAH1 IGFBP1 IGSF9 IKZF1 IL10RB IL11RA IL18RAP IMPA2 INF2 ING1 ING4 INKA1 INSM1 IRF7 IRX1 IRX2 IRX3 ITGB2 ITIH2 JAKMIP1 JAM2 JMJD8 JMY KANK1 KANK2 KCNJ2 KHNYN KLC1 KLF10 KLF15 KLHL24 KMO LARS2 LCP1 LCP2 LDLRAP1 LFNG LGALS9B LGALS9C LGR4 LHFPL3 LHX1 LHX2 LIFR LIG1 LIMD2 LIN52 LIX1L LMF1 LNX2 LPCAT2 LRCH2 LRCH4 LRRC32 LRRN1 LTA4H LTB4R LYN MAML3 MAPRE2 MARCHF2 MARCHF3 MARK1 MCC MCM4 MCM6 MECOM MED27 MEDAG MEF2C MEIS1 MEIS3 MEMO1 METTL4 MEX3A MEX3B MFN2 MFSD11 MFSD12 MGAT3 MMD MMEL1 MMP13 MMP15 MMP7 MMRN2 MN1 MPDZ MPO MPPED2 MPV17 MSI1 MSRB1 MTTP MVD MYCN MYL4 MYL7 MYO1F MYOCD MYT1 NAGPA NARF NCAPD3 NCF1 NCF2 NCF4 NCOA7 NDFIP1 NDRG1 NETO2 NEU1 NEUROD1 NFATC2 NFIL3 NGFR NHERF4 NIPSNAP2 NKAIN1 NKX2-3 NKX2-5 NKX2-6 NME3 NMT2 NOS3 NOVA1 NR1H4 NR2F1 NR2F2 NR6A1 NT5C2 NT5DC3 NTN5 NTRK2 NUDT5 NUF2 OBI1 OCEL1 OGDHL OIP5 OLFML2A ONECUT1 ONECUT2 PAG1 PAK3 PALD1 PANK4 PARD6G PAX1 PAX8 PAX9 PCDH10 PCGF2 PCYOX1L PDGFA PDGFRA PDX1 PDZK1IP1 PEA15 PFKM PHOX2B PIK3CG PIK3R2 PIK3R5 PITX3 PKDCC PKN1 PLCG2 PLD3 PLEK PLLP PLPBP PLPPR3 PLS1 PLXNC1 PMM2 PMP2 PMS1 PNCK PNMT POLD1 POLR2H POMGNT1 POU3F4 PPIP5K1 PPP1R1A PPP1R3C PPP1R9B PRAM1 PRDM1 PRDM6 PRDX6 PRELID3A PRKAR1B PRKDC PRPF40B PRSS57 PRTG PSIP1 PSMD10 PSMG4 PSTPIP1 PSTPIP2 PTGR2 PTH1R PTPRC PTPRG PTPRN PTPRS PXDC1 PYM1 PYY QPCT RAB31 RAB3IL1 RAB8B RAC2 RAD1 RAMP1 RANBP3L RAP2A RASGRP2 RASGRP4 RASSF10 RASSF2 RASSF5 RBM11 RBMS2 RBPMS RBPMS2 RCOR2 RELN RET RFC5 RFX6 RGS14 RGS2 RHOBTB1 RHOG RIPK1 RIPOR3 RIPPLY3 RMI1 RNF125 RP2 RPA1 RPA2 RPA3 RPS6KA6 RPS6KL1 RRM1 RUNX3 S1PR2 S1PR5 SAMSN1 SASH3 SC5D SCARB2 SCUBE2 SDC3 SEC14L3 SELENOP SEMA3D SEMA3E SEMA3F SENP1 SEPTIN6 SERPINF2 SESN3 SFR1 SFRP2 SFRP5 SGK1 SH2B3 SH2D3C SH3BGRL SHBG SHD SHF SHH SHISA2 SHROOM3 SIM2 SIPA1 SIX1 SKAP2 SKIDA1 SLA SLC12A1 SLC13A5 SLC19A1 SLC1A3 SLC22A15 SLC22A4 SLC2A6 SLC34A2 SLC37A2 SLC38A4 SLC39A8 SLC43A2 SLC4A7 SLC5A1 SLC5A8 SLC6A14 SLC6A3 SLC6A8 SLC75A1 SLC7A8 SLC8A1 SLX4IP SMARCA4 SMPD3 SNCAIP SNED1 SNX7 SOX10 SOX11 SOX2 SOX3 SOX4 SOX8 SOX9 SPI1 SPIB SPON1 SPSB3 SPSB4 SSBP4 ST3GAL2 ST3GAL5 ST6GALNAC6 ST8SIA1 ST8SIA4 STAMBPL1 STAT5B STING1 STK40 SUB1 SULT1C2 SUPT16H SUSD1 SUSD2 SYK SYNPO TBX1 TBX5 TCF19 TCF21 TEC TEK TET3 TF TGFB2 TGM2 TH THRSP TIMP2 TK1 TKT TLX1 TMEM119 TMEM131L TMEM204 TMEM229B TMEM63B TMEM98 TMT1A TNC TNFSF15 TNS1 TOM1 TOX2 TPST1 TRABD2B TRIM2 TRIM24 TRMO TRPM8 TSC2 TSC22D3 TSHZ3 TSNAX TSPAN12 TSPAN18 TSPAN4 TSPAN7 TTC32 TTLL7 TUBA1B TWIST1 TXNDC16 TYROBP UBASH3B UBE2E2 UBE2QL1 UHRF1 UMAD1 UNC13D UQCC6 URI1 USH1C USP33 USP37 UST VASH1 VAV2 VAV3 VEGFC VIL1 VPS26B VSIR VSTM4 WBP1L WDHD1 WDR25 WDR37 WFDC1 WIPF1 WNT11 WNT2 WNT4 WNT9B WT1 ZBTB33 ZBTB37 ZBTB47 ZC3H7B ZC4H2 ZCCHC7 ZDHHC17 ZFHX4 ZFPM1 ZFTA ZFYVE9 ZNF143 ZNF219 ZNF362 ZNF385A ZNF385C ZNF521 ZNF710 ZNF800 ZNF850 ZSCAN29 ZYG11B

Column: develop-153-205552-TableS3.xlsx-Rfx6_LOF_NF25_upreg_n_990-ORTHOLOG_HUMAN_SYMBOL
Genes (718): A2ML1 ABAT ABCB9 ABCG2 ABHD12 ACAA2 ACAT1 ACER3 ACP5 ACTC1 ACTN3 ADAM28 ADAMTS1 ADAMTS10 ADRB2 AKR1D1 ALDH2 ALDH3B1 ALDH7A1 ALDOA ALDOB ALPL ANGPT4 ANGPTL7 ANK1 ANKRD22 ANKRD35 ANKS1B ANO9 ANXA1 ANXA6 APCDD1 APOBEC2 APOC1 AREG ARHGAP26 ARHGAP32 ARHGEF10 ARHGEF26 ARHGEF37 ARHGEF40 ARMC3 ARSD ASB12 ATG9A ATP13A5 ATP1B3 ATP2A1 ATP2C2 ATP5IF1 ATP8A1 AVPI1 AXIN2 AZIN2 B4GALT3 BCL2L14 BCL3 BGN BHLHA9 BHLHE40 BICDL1 BIN1 BLVRA BNIP3 BORCS5 BORCS6 BST1 BTC C14orf119 C17orf58 C1QL4 C22orf15 C2orf80 C4BPA CA14 CA7 CACNA2D2 CACNB1 CACNG1 CALHM2 CAPN13 CAPN8 CASKIN2 CASQ2 CAV3 CCDC160 CCDC3 CCNB1 CD4 CD44 CD81 CDA CDC42EP3 CDH15 CDH26 CDK5R1 CDKL1 CDKN1A CDNF CDO1 CDX1 CDX2 CDX4 CELA2A CELF2 CENATAC CEP104 CFAP300 CFAP95 CFL2 CHAC2 CHMP4C CHN2 CHRD CHRM1 CHRNA1 CHRNB1 CHRND CHRNG CIMIP5 CISH CKM CKMT1B CLASP1 CLEC4E CLIP1 CMTM8 COL11A1 COL14A1 COL27A1 COL2A1 COL5A1 COL8A1 COL9A2 COL9A3 COLGALT2 CPE CPM CRABP2 CRX CRY2 CRYBG2 CRYM CST3 CYGB CYP1B1 CYP26A1 CYP26C1 CYP2C8 CYP46A1 CYRIB DAZL DBNDD1 DCBLD2 DCK DCP1B DDX25 DEPDC7 DES DGAT2 DHX35 DLX6 DMRT2 DNAI2 DNAL4 DND1 DRC2 DUSP1 DUSP14 DUSP8 ECH1 EDN2 EFEMP2 EFHB EFNA3 EIF1 ELF3 ELOVL2 EMID1 EMILIN3 EMX2 ENDOU ENO1 ENOX1 ENTPD2 EPHB4 EPS8L3 EVA1B EVL EVX1 EXOC3L2 EXTL2 FABP3 FADS1 FAIM FAM110C FAM110D FAM167A FAM222A FAM81B FBLN1 FBXL22 FCHSD1 FEZ1 FGF10 FGF20 FILIP1 FITM1 FKBP10 FKBP11 FLVCR1 FNDC3B FOSL1 FOXB1 FOXC2 FOXD1 FOXD4L1 FOXJ1 FRZB FZD10 FZD3 FZD6 GAD1 GADD45B GALNT14 GAMT GAS1 GATM GCNT2 GDF11 GDF15 GDF3 GGT1 GIP GJB1 GJB2 GJB7 GJD4 GK GMPR GNG13 GP2 GPI GPNMB GPRC5B GPSM1 GPX1 GPX3 GPX7 GREM1 GRIP2 GSC GSN GTSF1 H1-6 H1-8 H2AC1 H2AC17 H2AJ H2AX H2BC11 HACD1 HAL HAS1 HDAC2 HEBP2 HES5 HES6 HES7 HEXIM1 HOMER2 HOPX HOXA10 HOXA11 HOXA5 HOXA7 HOXA9 HOXB5 HOXB6 HOXB7 HOXB9 HOXC10 HOXC11 HOXC12 HOXC13 HOXC6 HOXC8 HOXC9 HOXD10 HOXD11 HOXD13 HOXD3 HOXD4 HOXD8 HOXD9 HPGDS HS3ST3A1 HSD11B1L HSD3B1 HSPB7 HSPB8 HTRA3 ID4 IGF2 IGFBPL1 INHBB INKA1 IQGAP2 IRF1 IRF6 IRF8 ITGA7 ITGB1BP2 ITGB4 ITGB5 KCNJ13 KCNK6 KCNMA1 KIAA1549L KIF21A KIF26A KLF17 KLHL31 KLHL40 KLHL41 KPNA7 KREMEN1 KREMEN2 KRT12 KRT18 KRT20 KRT8 KRT80 LACC1 LDB3 LEF1 LGALS1 LGALS4 LGALSL LGMN LHFPL1 LLGL1 LMO2 LOXL1 LOXL3 LPAR3 LRRC39 LRRK1 LTB4R2 LTBP1 LUM LY6G6C LYPD2 MAL2 MAP2 MAP3K14 MAP7D2 MARVELD1 MASP2 MAST3 MATN4 MCAM MDH2 MEF2A MEOX2 MFAP2 MFGE8 MICAL2 MIMS2 MLLT3 MMP11 MOAP1 MSGN1 MSRB2 MSTN MSX1 MTCL2 MTX2 MXRA8 MYADM MYBPH MYF5 MYH4 MYH8 MYL1 MYL11 MYLK MYO1C MYO1D MYOD1 NAALAD2 NANOS1 NANOS3 NAT16 NAT8 NCCRP1 NCEH1 NDNF NDP NDRG4 NEB NEBL NEFL NEXN NGF NKX2-4 NKX3-1 NKX6-2 NOG NOS1 NOTUM NOVA2 NPM2 NR1I3 NR4A2 NT5C3A NT5E NTN3 NTN5 NUAK2 OCIAD2 OCM OLFM4 OPTC OSR2 OVCH1 OVOL1 OXSR1 P2RY2 PACS2 PADI4 PAH PAK6 PAQR5 PAQR8 PAQR9 PAX2 PAX3 PAX6 PCBD1 PCBP2 PCCB PCDH20 PCDH7 PCOLCE PCOLCE2 PCSK6 PDCL3 PDGFB PDGFC PDGFRB PDGFRL PDLIM3 PDLIM4 PDLIM5 PDLIM7 PELI2 PFKFB1 PFKFB3 PFKP PGAM2 PGAP6 PHLDB3 PI4K2A PIEZO1 PIGV PIH1D2 PITX1 PKIG PLA2G4F PLEKHA4 PLEKHG4 PLEKHG5 PLEKHO1 PLIN2 PLK2 PLOD1 PLPP1 PLTP PLXNB1 PMEL PMEPA1 PMP22 PNKD PNP POSTN POU2AF2 POU3F1 PPP1R16B PRDX3 PRICKLE3 PRICKLE4 PRKG1 PROCA1 PRRG2 PRSS35 PRXL2C PSCA PSME1 PTGDS PTGES3L PYGL RAB29 RAB32 RAB36 RAB40B RAP2B RAPGEFL1 RAPH1 RARA RARG RASD1 RASEF RASGEF1A RASL11B RASSF10 RASSF3 RBM20 RBM24 RBM38 RBP1 RCAN2 RCN3 REEP6 REPS2 RFK RFLNB RIPK4 RIPPLY2 RND1 RNF128 RNF14 RNF152 RNF157 RNF17 RNF208 RNF43 ROBO3 RRM2 RSPO2 RSPO3 RTBDN RTN2 RUNDC3A RXRA S100A10 S100A11 S1PR1 SACK1C SACK1D SALL1 SALL3 SATB2 SCNN1G SCRN1 SDS SELENBP1 SERPINB1 SERPIND1 SERPINF1 SERPINI1 SGK3 SH3BGRL SH3BGRL2 SHROOM1 SIDT1 SIK1 SIRT2 SLAIN1 SLC12A3 SLC16A10 SLC25A18 SLC25A45 SLC26A2 SLC2A1 SLC2A10 SLC35A3 SLC39A5 SLC3A1 SLC46A3 SLFN13 SMAD3 SMIM11 SMNDC1 SMYD1 SNAP25 SNCG SNORC SNX20 SNX21 SNX4 SOCS1 SOD3 SORCS1 SOSTDC1 SOX17 SP5 SP8 SP9 SPARC SPATA1 SPATS1 SPRY4 SRL SST ST3GAL2 ST6GAL2 ST6GALNAC2 ST8SIA6 STC1 STC2 STK33 STMN2 STMN3 STXBP1 SUOX SYPL2 TBC1D32 TBX2 TBX6 TBXT TCF15 TCF4 TCIM TDRD7 TESK1 TFAP2E TFCP2L1 TGFA THBS3 THBS4 TIFA TIMP3 TINAGL1 TIPE3 TLL2 TLX3 TMC5 TMEM150B TMEM169 TMEM232 TMEM268 TMEM37 TMEM38A TMEM45A TMOD4 TNFAIP8 TNFRSF10B TNFRSF19 TNFRSF6B TNIP2 TNN TNNC1 TNNC2 TNNI1 TNNI2 TNNT3 TNS2 TOM1L1 TOP1 TPI1 TPM1 TPP2 TPPP3 TRIL TRIM36 TRIM54 TRIM55 TRIM63 TRIM67 TRIM7 TRIM72 TRPM6 TSPAN1 TSPAN2 TSPEAR TTC34 TTC8 TUBA1C TUBA8 TUBB2B TUBB3 TUBB4B TWSG1 TXLNB TYRP1 UBE2E2 UCHL1 UCMA UGDH UNC45B UNC93A USP13 USP45 VAMP8 VASH2 VASN VGLL2 VIT VLDLR VSNL1 VSTM2B VWA2 VWDE WIF1 WNT10A WNT5A WNT5B WNT8A ZBTB18 ZFAND2A ZIC1 ZIC2 ZIC3 ZMYND12 ZNF474 ZP2 ZP4

Column: develop-153-205552-TableS3.xlsx-Rfx6_LOF_NF33_downreg_n_1410-ORTHOLOG_HUMAN_SYMBOL
Genes (1143): A1CF AADAC AARSD1 ABCA1 ABCB1 ABCC2 ABCG2 ABHD18 ABO ACAD11 ACAP1 ACKR3 ACKR5 ACO2 ACOX2 ACOX3 ACP4 ACSBG2 ACSL5 ACTN2 ACY1 ADA ADAMTS3 ADAT1 ADH1C ADH7 ADM ADRA1D AEBP1 AFAP1L1 AFMID AGMAT AGR3 AGT AGTR1 AGXT AGXT2 AIRE AKAP12 AKAP8L AKR1A1 AKR1B1 AKR1C1 AKR1D1 AKR7A2 ALAS2 ALDH16A1 ALDH1A1 ALDH1A2 ALDH2 ALDH3A2 ALDH7A1 ALDOB ALLC ALOX5 ALOX5AP ALX1 AMBP AMN AMN1 AMOT AMPD2 AMT ANAPC13 ANGPT1 ANGPT2 ANGPTL3 ANGPTL4 ANGPTL6 ANK1 ANKRD37 ANKS4B ANO10 ANXA10 ANXA13 ANXA6 AOAH AOC1 AOC3 AP1M1 AP1S2 APCDD1L APOA1 APOA4 APOB APOC1 APOC2 APOE APOH APOM APTX AQP9 ARHGAP10 ARHGAP11A ARHGAP22 ARHGAP30 ARHGDIB ARHGEF40 ARID4B ARL15 ARNT2 ARSH ARSJ ARSL ASCL1 ASMTL ASPA ASPDH ASPNAT ASRGL1 ATOX1 ATP1A2 ATP1B1 B4GALT1 BAIAP2L2 BARX1 BASP1 BBIP1 BCAP29 BCL2L10 BCL6 BCL7B BCL7C BCS1L BDH2 BEST3 BICC1 BLOC1S2 BMF BMP3 BMP5 BNC1 BNC2 BNIP1 BSND BTK C15orf61 C19orf25 C1GALT1 C1QA C1QTNF9B C1orf216 C1orf74 C2 C2orf69 C3 C4A C5 C6 C7 C8A C8B C9 CA10 CA6 CA9 CADPS2 CALML4 CAMK1D CAMKMT CAPSL CARD11 CARNS1 CASR CASTOR1 CAT CAVIN2 CBX6 CCDC127 CCDC150 CCDC80 CCDC85B CCKAR CCN1 CCN2 CCNA2 CCND2 CCNI CCNO CD37 CD93 CDA CDC42EP1 CDC42EP3 CDH11 CDH15 CDH16 CDH17 CDH5 CDH6 CDHR3 CDHR5 CDIN1 CDK10 CEBPB CELF2 CEMIP CENPP CEP170 CEP83 CERKL CERS3 CETP CFH CFI CGA CGNL1 CGREF1 CHD5 CHDH CHEK1 CHLSN CHST3 CIDEB CISH CKS1B CLDN14 CLDN15 CLDN19 CLDN2 CLDN3 CLDN5 CLEC14A CLIC1 CLIC5 CLMP CLRN3 CLTCL1 CLTRN CLU CMBL CMC1 CMTM3 CNDP2 CNFN CNGB1 CNKSR1 CNPY1 COL1A1 COL1A2 COL3A1 COL4A1 COL4A2 COL4A6 COL5A3 COL6A1 COLEC10 COLEC11 COLEC12 COMT CORO1A CORO2B COX17 COXFA4 CPB2 CPN1 CPT1B CRB2 CRELD2 CRIP1 CRP CRYM CRYZ CRYZL1 CSF1 CSRP2 CSRP3 CST7 CTSE CXCL14 CXCL2 CXCR4 CYB5R2 CYGB CYP1A1 CYP26A1 CYP26B1 CYP2A6 CYP2B6 CYP46A1 DAB2 DACH1 DACH2 DBI DBN1 DCDC2 DCT DCXR DDAH2 DDC DDO DDT DENND1C DESI2 DGAT2 DHH DHRS3 DIO2 DIS3L2 DMTN DNAJB9 DNAJC9 DNASE1L2 DNM1 DOK2 DONSON DPF3 DPH1 DPP3 DPYD DPYS DSC3 DUT EBPL ECHS1 EDAR EDIL3 EDN3 EDNRB EFNA5 EGR1 EIF2S3 ELL3 ELOVL1 EMID1 ENOSF1 ENPEP ENPP1 ENPP6 ENTPD1 ENTPD5 EPB42 EPCIP EPHA7 EPHX2 EPS8 EPS8L3 EPX ERFE ERG ERP27 ESD ETS1 EXOC6 F12 F13A1 F13B F2 F5 F7 F9 FAAP100 FABP1 FABP2 FABP3 FAH FAIM FAM151B FAM20A FAM241B FANCG FARSA FARSB FBXL7 FBXO4 FCN1 FCN2 FDXR FETUB FGA FGB FGD5 FGFR3 FGFR4 FGFRL1 FGG FGGY FHDC1 FHIT FHL2 FHL5 FILIP1 FKBP11 FLT3LG FOLR1 FOS FOXC1 FOXF1 FOXF2 FOXP1 FOXP2 FOXP4 FOXRED1 FRZB FSCN1 FXYD2 FYN FZD8 GAL3ST1 GALNT11 GANAB GAP43 GASK1B GATA1 GATA4 GATA5 GATA6 GATD3 GBP6 GC GCAT GCHFR GCK GCKR GCLC GCNT2 GCNT3 GDF10 GDI1 GFRA3 GGCX GINS2 GLI1 GLTPD2 GM2A GMFG GMIP GNG2 GNGT1 GP9 GPC3 GPC5 GPR143 GPT GPX3 GPX4 GRB7 GRK4 GRPEL2 GSTA1 GSTT1 GTF2I GTF2IRD1 GTSE1 GYG2 GYPC H1-10 H3C8 H6PD HAAO HABP2 HACD2 HADH HADHA HAL HAO1 HBA2 HBD HBE1 HBG2 HCK HDAC10 HDAC2 HELQ HGD HHEX HLF HMOX1 HNF1A HNF1B HNRNPK HOGA1 HOXA5 HOXB2 HOXB4 HOXB5 HOXB7 HOXC5 HOXC6 HOXD8 HPRT1 HRG HRH2 HS2ST1 HS3ST1 HSD11B1 HSD11B1L HSD17B8 HSD3B1 HSD3B7 HSP90B1 HSPE1 HVCN1 HYOU1 ICAM5 IFT81 IGF2 IGFBP1 IGFBP4 IGFBPL1 IHH IKZF1 IL1R2 ILDR2 IMMP2L IMMT INHBC INO80C INPP5J INS IPO9 IQGAP3 IRF7 IRX4 ISYNA1 ITGA2B ITGB2 ITGB7 ITIH2 ITIH4 ITPA IYD IZUMO1R JADE3 JAKMIP1 JAM2 JMJD8 JUN JUND KANK3 KCNJ13 KCTD12 KCTD3 KDM1B KHK KIT KLF2 KLHL30 KLHL4 KLKB1 KMO KNG1 KNTC1 KRT15 KRT20 KXD1 KYAT3 KYNU LANCL1 LAP3 LBX1 LCAT LCP1 LDHB LEAP2 LGALS2 LGALS4 LGALS9B LGMN LHFPL3 LHX9 LIX1L LMAN1 LMAN2 LMF1 LMX1B LOXL3 LPL LRCH2 LRP2 LRRC10 LRRC15 LRRC59 LSM1 LSM4 LTA4H LTB4R LXN LYG2 LYPD1 LYPD6 LYPD6B LYVE1 MAF MAFB MAFG MAMDC4 MAN2A1 MAOB MAP3K13 MAPT MB21D2 MCAM MCF2 MCFD2 MCIDAS MCTS1 MDH1 MDH2 MDM4 MED21 MET METTL24 METTL25 MFSD2B MIMS1 MIOX MIPEP MITF MLANA MLH1 MLH3 MMP15 MMP25 MMP28 MMP7 MMP9 MOCS1 MOCS2 MOCS3 MOGAT2 MOGAT3 MOGS MOSPD3 MPDZ MPG MPO MPV17 MRI1 MRPL30 MRPS21 MSC MSN MSRA MTARC1 MTMR11 MTTP MYADM MYF5 MYL3 MYL4 MYO10 MYO1F MYO7A MYOG MYRF MYRFL NAA40 NAGPA NAPRT NAT8 NCAM1 NCKAP1L NCOA4 NDRG1 NDUFB7 NDUFS3 NEK3 NETO2 NEU1 NFATC4 NFE2 NFIB NGEF NHERF1 NHERF4 NID1 NIPA1 NKAIN4 NKD1 NKX2-1 NKX3-1 NKX3-2 NKX6-2 NLK NME2 NME6 NMRAL1 NOG NOS3 NOSTRIN NPB NPC1L1 NPHS1 NPHS2 NPM3 NPNT NPPA NPPB NPR1 NR0B1 NR1H4 NR2F1 NR2F2 NRIP1 NRP2 NRROS NT5E NTAN1 NTN3 NTN5 NUAK1 NUDT1 NUDT8 NUF2 NXNL2 OCEL1 OGDHL OIT3 OLFML2A OLFML2B OLFML3 ONECUT1 ONECUT2 OXCT1 P2RX2 P2RY1 PADI2 PAK3 PAPSS2 PARVG PAX3 PAX8 PCBD1 PCCA PCDH10 PCOLCE PCSK9 PDE1A PDE4A PDGFC PDGFRL PDX1 PDXK PDZK1 PDZK1IP1 PEA15 PEAK1 PECAM1 PEX11G PEX19 PFDN6 PFN2 PGBD5 PGK1 PGLYRP2 PGPEP1 PHACTR1 PHGDH PHOX2B PIGQ PIK3R5 PIM3 PIPOX PITX2 PKD1L1 PKDCC PKLR PKNOX2 PLA2G12B PLA2G15 PLCB1 PLD1 PLEK PLEKHA4 PLLP PLOD2 PLPP6 PLSCR4 PLXND1 PM20D2 PMCH PMEL PMP2 PNCK POLR2K POPDC1 POPDC2 POSTN PPA2 PPOX PPP1R14C PPP1R1B PPP1R3C PRAG1 PRDM6 PRDX3 PRDX4 PRDX6 PRELID2 PRIM2 PRKCA PRKCSH PROC PRODH2 PROX1 PROZ PRSS16 PRSS57 PRTFDC1 PRTN3 PRX PSMA2 PSMA4 PSMG3 PSMG4 PSPH PTCH1 PTCH2 PTF1A PTGER3 PTGIS PTGR1 PTGR3 PTH1R PTMA PTPRB PTPRC PTPRO PTS PUSL1 PXDC1 PXYLP1 PYY QDPR QPRT QRFPR QSOX1 RAB30 RAB38 RAB3B RAB44 RAB4B RAB5B RABL3 RAC2 RAI14 RAMP1 RAMP3 RAP1GAP2 RARRES1 RARRES2 RASGEF1B RASGRP2 RASGRP3 RASGRP4 RASIP1 RASL11B RASSF10 RASSF2 RBP1 RBP2 RBP4 RBPMS RDH11 RDH5 RDM1 REEP6 RELN RENBP RFC4 RFX6 RGN RGS18 RGS4 RGS5 RHAG RHBDD1 RHBG RHD RHOH RIDA RIPK2 RLBP1 RLN3 RMDN1 RNF150 RNF34 RORC RPL27A RXRG S1PR1 S1PR3 SAR1B SARAF SCARB1 SCARF1 SCCPDH SCGN SCN4B SCRN2 SEC14L3 SEC16B SELENOP SEMA3A SEMA3E SERAC1 SERP1 SERPINA1 SERPINB6 SERPINC1 SERPIND1 SERPINE1 SERPINF2 SFRP5 SFXN2 SFXN5 SH2B3 SH3BGRL SH3PXD2A SH3TC1 SHANK2 SHBG SHD SHISA2 SHMT1 SHPK SIKE1 SIL1 SIM1 SIM2 SIX2 SKA2 SLA SLC10A4 SLC12A1 SLC12A2 SLC13A2 SLC13A5 SLC16A10 SLC1A1 SLC22A13 SLC22A31 SLC23A1 SLC23A3 SLC24A5 SLC25A15 SLC25A45 SLC26A1 SLC26A6 SLC29A3 SLC2A3 SLC2A7 SLC2A9 SLC31A1 SLC34A2 SLC34A3 SLC3A1 SLC3A2 SLC43A2 SLC45A2 SLC48A1 SLC4A4 SLC51A SLC5A11 SLC5A12 SLC5A2 SLC5A9 SLC60A2 SLC67A1 SLC6A14 SLC6A19 SLC6A8 SLC7A5 SLC7A7 SLC7A9 SLC8A1 SLC9A3 SLCO1A2 SLCO1B3 SLCO2A1 SLCO2B1 SMAD2 SMAD6 SMPD3 SMPDL3B SMTNL2 SNCAIP SNPH SNRNP25 SNRPG SNX2 SNX4 SNX7 SOAT2 SORD SOSTDC1 SOWAHC SOX18 SOX4 SOX8 SPC25 SPCS1 SPI1 SPNS1 SPNS2 SPON1 SPOUT1 SRD5A2 SSB SST SSTR4 ST3GAL2 ST3GAL4 ST3GAL6 ST6GAL1 ST6GAL2 ST6GALNAC6 STAB2 STEAP3 STK39 STON1 STOX1 STT3A SUGCT SULT1B1 SULT1C2 SULT1C4 SULT1E1 SULT6B1 SUN2 SUSD2 SUSD3 SYNGR1 TARDBP TBX2 TBX20 TBX4 TBX5 TCF15 TCF19 TCF21 TCF7L2 TCN2 TCTA TDO2 TDRD12 TEC TEK TERF1 TF TFPI2 TGFB2 TGM1 TGM2 THNSL2 THSD1 TIE1 TIMM10 TIMP2 TIPARP TIPRL TKFC TKT TLCD4 TM4SF4 TM4SF5 TM6SF2 TMC4 TMED8 TMEM150C TMEM164 TMEM184A TMEM208 TMEM221 TMEM229B TMEM234 TMEM255B TMEM26 TMEM260 TMEM45A TMEM64 TMEM82 TMEM98 TMLHE TMTC2 TNNT2 TNS2 TOR3A TOX TPK1 TPM2 TPTE2 TRABD2B TRAF3IP3 TREH TREM2 TRIM54 TRPM8 TSHZ2 TSPAN10 TSPAN12 TSPAN16 TST TTC16 TTC27 TTC38 TTC6 TTPA TTR TUBA1B TUBA1C TUBGCP4 TXNDC17 TYROBP TYRP1 TYSND1 UBASH3B UCHL5 UGT1A6 UGT8 UNC119B UPRT URAD UROC1 UROD UROS USH1C USP14 UTP20 VAT1 VEGFC VIL1 VKORC1 VSIR VTN VWA1 VWF WASHC3 WNT2B WNT9A WT1 WTIP XPNPEP1 YBX2 YDJC ZC3H15 ZC3H7B ZNF367 ZNF385B ZNF385C ZNF782 ZWILCH
